Paper: PMC7971856
Gene lists read by software from the paper's tables and supplementary files (Rummagene). Names were converted to human gene symbols, whatever the organism studied; row order is not kept.

Column: ppat.1009395.s010.xlsx-Fig_6-6A
Caption: and its Supplementary Information. Raw data underlying all figures are provided in supplementary file **S1 Raw Data**  This spreadsheet contains the raw data used to generate the figures in the manuscript. Raw RNAseq data was deposited in GEO, reference #GSE165020.(XLSX)  Click here for additional data file
Genes (5): C11orf65, CXCL10, IFNB1, KL, TNF
